Gene lists read by software from the paper's tables and supplementary files (Rummagene). Names were converted to human gene symbols, whatever the organism studied; row order is not kept.

Genes (10): ATF4 DRD1 HOXB4 OR52L1 HNRNPA1L2 KCNB2 FOXG1 ARHGEF35 BARHL2 ADRA2A
Column: 41598_2017_3949_MOESM6_ESM.xls-Sheet1-Unnamed_1
Caption: S4, eleven of which have Drosophila orthologs that are also DENR targets (Supplementary Table **S5**)  Table S5

Genes (74): ASB17 SPANXA2 GPR31 DRD1 ZDHHC22 ARHGEF35 TAS2R13 SPANXN5 OR52L1 MRGPRE IGIP SPATA12 BTBD17 LCOR ADRA2A MYO18A TMEM60 AGT ATP7A SPATA31H1 FRG2C VSTM2L TET1 TAGAP KCNB2 HOXB4 VCX2 MYOZ1 DSEL ATF4 FANCF POU5F1B NRIP1 GRPR TSSK1B TRIM42 NPIPB9 LCE1B BARHL2 SLITRK5 SPINK6 ZNF711 IL12B IQCF1 RPA4 CLDN22 FLRT1 SPANXN1 B3GALT2 SULT2A1 CD1A ASCL2 HNRNPA1L2 TRERF1 GPR37 ASPHD2 UBD SMCO1 GPR173 VCX3A OR2AK2 KCNJ4 HSPB9 FAM229B AADAC ZHX2 LRRC10 CTXN1 MLLT11 FOXG1 RNF224 LCA5 TEX36 SPANXN2
Column: 41598_2017_3949_MOESM5_ESM.xls-Sheet_1-Unnamed_1
Caption: knockdown, this identifies a list of 104 genes as putative DENR targets (Supplementary Table **S4**)  Table S4

Genes (9): GPR37 DRD1 B3GALT2 TMEM60 IQCF1 TAS2R13 NPIPB9 OR2AK2 TRIM42
Column: 41598_2017_3949_MOESM4_ESM.xls-Sheet1-Unnamed_1
Caption: upon DENR knockdown from 37%, the maximum genome-wide, to 22%, for testing (Supplementary Table **S3**)  Table S3

Paper: PMC5473865
